Paper: PMC4485893
Source: Rummagene, which extracts columns of genes from supplementary tables. Genes are given as human symbols even where the study used another organism, and not in the table's order.

Column: pone.0131417.s001.xlsx-Sheet1-Gene_symbol
Caption: on Online Mendelian Inheritance in Man (OMIM) and HGMD Pro database searches and literature (**S1**)  Overview of obesity genes.(XLSX)  Click here for additional data file
Genes (36): BDNF, MRAP2, SIM1, BBS12, LEPR, LZTFL1, ARL6, BBS2, BBS5, SH2B1, TRIM32, BBS7, ALMS1, LEP, TTC8, BBS4, MAGEL2, WDPCP, NTRK2, CEP290, HDAC8, BBS9, TUB, MC4R, POMC, MYT1L, KSR2, PCSK1, BBS1, BBS10, MKKS, CEP19, FAM3C, CELF4, DYRK1B, MKS1
